Gene lists read by software from the paper's tables and supplementary files (Rummagene). Names were converted to human gene symbols, whatever the organism studied; row order is not kept.

Genes (38): ACAP1, BTLA, C16orf54, CCL21, CCL5, CCR7, CD1C, CD247, CD3D, CD5, CD6, CD69, CD79A, CD8A, CD96, GPR174, GZMA, IL2RG, IL7R, ITK, JAK3, LCK, LGALS2, LY9, MEOX1, NCR3, PRKCB, RASGRP2, SELP, SH2D1A, SIRPG, SLA2, SLAMF1, SLAMF6, TBC1D10C, TBX21, TMEM273, ZAP70
Column: 12672_2025_2715_MOESM1_ESM.pdf-0-TRBV29-1

Genes (39): ACKR1, CD19, CD2, CD27, CD3E, CD3G, CD40LG, CD48, CD52, CD79B, CLEC10A, CXCR3, FCRL3, FCRLA, GIMAP1, GPR171, GZMK, GZMM, ICAM3, JAML, KLRB1, LTB, MAP4K1, MFNG, MS4A1, NCOR2, NKG7, PLA2G2D, PLAC8, PYHIN1, RASAL3, S1PR4, SELL, SIT1, SPOCK2, TESPA1, TMC8, TRAT1, UBASH3A
Column: 12672_2025_2715_MOESM1_ESM.pdf-1-TRBC1

Genes (29): ABCA6, ADAM33, BTNL9, C11orf21, C7, CD1C, CD1E, CD6, CFHR1, CST7, FABP4, HCLS1, HLA-DOB, KCNE1, KCNJ3, KRT3, NGFR, NIBAN3, PATE4, PNOC, RAD21L1, SLAMF6, SLC12A3, TAFA1, TBX21, TIFAB, TMIGD2, TNFRSF8, VPREB3
Column: 12672_2025_2715_MOESM1_ESM.pdf-3-AC005343_4

Genes (27): AOC3, ENPP2, FCER2, FOLR3, FXYD2, GBP4, GDNF, GIMAP8, GPR15, IL12B, IL5RA, IL7R, INMT, KLRD1, LCNL1, MMP23B, PARP15, PGM5, SELP, SPN, TAGAP, TBX10, TEX14, TNFRSF17, TRABD2B, VEGFD, ZSCAN4
Column: 12672_2025_2715_MOESM1_ESM.pdf-7-TCF23

Genes (31): ADIPOQ, CCL24, CD1D, CD226, CD48, CD5L, CELF3, CORO1A, CSMD3, DES, EPB42, EPO, FCER1A, GARIN6, GDF7, GRAP2, GTSF1L, GZMM, H2AC21, ITIH5, JCHAIN, KCNIP2, P2RX1, PLA2G2A, SLC27A2, SPOCK2, TCF21, TOGARAM2, TRAT1, TRH, XPNPEP2
Column: 12672_2025_2715_MOESM1_ESM.pdf-22-AL079338_1

Genes (27): ACTG2, BCL11B, BHLHE22, C10orf105, CA4, CAVIN2, CD2, CD3G, CIDEC, CLDN19, CLEC4C, CR1, ECRG4, FAM187B, GLYAT, GPR18, GRIA4, GZMK, ICAM3, IL6, KIR3DL1, KRT1, PLIN4, SCN4A, SLC17A3, SLC5A7, SPNS3
Column: 12672_2025_2715_MOESM1_ESM.pdf-23-LINC01485

Genes (29): AGXT, CCDC88B, CCL22, CLEC10A, CSF2, CXCR3, CYP11A1, EVI2B, FMO2, HLA-DQA2, HPR, IGLL5, MRGPRX3, NAT16, OR3A2, P2RY10, PRF1, PYHIN1, RGS13, SAMD3, TMC8, TMEM132C, TNFRSF1B, TNFSF14, TOX, TRABD2A, TRAF1, TSLP, TSPAN7
Column: 12672_2025_2715_MOESM1_ESM.pdf-28-IGLV1-40

Genes (10): ABCA8, ASB2, FOSB, GFI1, GIMAP7, IDO2, PCK1, PKHD1L1, S1PR4, WNT10A
Column: 12672_2025_2715_MOESM1_ESM.pdf-30-SEPTIN1

Paper: PMC12092893
